Paper: PMC11178442
Source: Rummagene, which extracts columns of genes from supplementary tables. Genes are given as human symbols even where the study used another organism, and not in the table's order.

Column: v319.xml-Table_2-Specificity
Genes (32): B3GAT1 BTLA CCR4 CCR7 CD14 CD163 CD19 CD2 CD24 CD27 CD28 CD38 CD4 CD40 CD69 CD86 CD8A CLEC4C CXCR3 ENTPD1 FCGR3B ICOS IL3RA IL7R ITGAE KLRB1 KLRG1 NCAM1 PDCD1 PTPRC THBD TIGIT
